Paper: PMC2936541
Source: Rummagene, which extracts columns of genes from supplementary tables. Genes are given as human symbols even where the study used another organism, and not in the table's order.

Column: pgen.1001111.s017.doc-0-Gene
Caption: the hemophilia patients had identified protein truncating mutations (Table 2, Table S13, Figure S3). **Table S14**  Prioritization of all genes enriched for protein truncating variants in hemophilia samples.(0.04 MB DOC)  Click here for additional data file
Genes (5): DRC8, PRB1, NUGGC, F8, CTU2

Column: pgen.1001111.s015.doc-0-SNVs
Caption: for all genotype calls across all samples between next-generation sequencing (NGS) and Sanger sequencing (**Table S12**)  Validating protein-truncating variants using Sanger sequencing.(0.05 MB DOC)  Click here for additional data file
Genes (18): MS4A12, REG4, RBM38, SQLE, OR10X1, MAL2, GYG2, ARFRP1, CAPN8, CDC27, SMPDL3B, MOB3C, SON, SCAMP1, SEZ6, ARFGAP1, FAM187B, OR5K3
